Paper: PMC11272248
Gene lists read by software from the paper's tables and supplementary files (Rummagene). Names were converted to human gene symbols, whatever the organism studied; row order is not kept.

Column: medi-103-e39046.nxml-Table_2-Gene
Genes (5): LPIN2, SMCHD1, TGIF1, THOC1, TYMS
